Paper: PMC10282046
Source: Rummagene, which extracts columns of genes from supplementary tables. Genes are given as human symbols even where the study used another organism, and not in the table's order.

Column: 41598_2023_37216_MOESM1_ESM.xlsx-Sheet1-gene
Caption: was performed on the common DEGs with more mutation frequency. The PPI network showed **1**  Supplementary Information 1
Genes (143): MUC5AC, PXDN, AOX1, CACNA1S, NLRP7, PGM5, FOXI1, ROBO2, HTR7, CAPN6, FAP, DLG2, PPP4R4, LAMB4, COL3A1, ADAMTS20, CMYA5, COL1A1, PEG3, ENPP3, OCA2, ASB4, MYH7, SSTR1, COL4A2, PRG4, COL1A2, FN1, TNC, ARPP21, COBL, ADCY2, DSCAM, COL6A3, FBN2, COL27A1, ANO5, SPDEF, CTNNA3, EYA1, MYOM2, COL4A5, MYOM1, NETO1, ADAMTS14, SORBS2, ACTN2, COL7A1, LDB3, NRAP, SYNPO2, TTN, PLCXD3, CLSPN, ATP2B2, CYP2E1, ARHGAP36, TRPA1, SORBS1, COL5A2, SERPINE1, CACNA1B, MYBPC1, PPP1R3A, MMP13, LAMA3, NTRK3, MYH2, SERPINA9, CDH19, SLITRK5, MYH11, CNGB1, KIF14, SLITRK4, MYPN, CTTNBP2, TRPV6, C6, GABRB3, PPP1R9A, LRRTM1, MYH1, BPIFB2, NRG3, COL5A3, MMRN1, SCN7A, MUC4, ATP12A, DMBT1, SCN4A, SLC4A4, ATP1A2, NOS1, COL5A1, TENM2, CADM2, MC5R, PCSK2, CNGB3, KIF26B, NID2, ATP13A5, PAX1, POSTN, ADAMTS6, CHL1, CFTR, DNMT3B, KIF4A, NEB, CPNE4, CP, COL22A1, XIRP2, ACAN, MAGEA12, LAMA1, COL11A1, ANK2, PYGM, CILP, ANKS1B, GFRA1, ITGA11, SEMA3E, ADAMTS12, COL4A1, ATP2A1, MUC5B, MAPT, RBFOX1, FNDC1, GTSE1, TNXB, CDH11, GPR39, ITPRID1, MYH6, C7, ERBB4, SERPINA5

Column: 41598_2023_Article_37216.pdf-1-Module_A
Genes (15): COL7A1, COL5A1, COL5A3, FN1, COL4A5, COL5A2, COL6A3, COL1A2, COL11A1, COL3A1, COL22A1, COL4A1, COL1A1, COL27A1, COL4A2

Column: 41598_2023_Article_37216.pdf-1-Unnamed_1
Genes (14): NEB, TTN, MYH7, MYH11, ATP2A1, ACTN2, MYH6, MYH1, POSTN, MYOM1, MYOM2, MYBPC1, LDB3, MYH2
